Gene lists read by software from the paper's tables and supplementary files (Rummagene). Names were converted to human gene symbols, whatever the organism studied; row order is not kept.

Genes (9): SLC47A1, ABCC6, ABCG2, ABCC4, ABCB1, ABCC5, ABCC2, ABCB11, ABCC3
Column: crc-24-0360_table_s3_suppst3.xlsx-Supplementary_Table_S3-gene_name

Paper: PMC11391691
